Paper: PMC5741891
Source: Rummagene, which extracts columns of genes from supplementary tables. Genes are given as human symbols even where the study used another organism, and not in the table's order.

Column: 12864_2017_4359_MOESM4_ESM.xlsx-A_599_signiicant_loci-Unnamed_1
Caption: 599 are potentially involved in the mRNA transfer from adipocyte to macrophage (Additional file **4**)  Details of mRNA transfer analysis from adipocyte to macrophage. (XLSX 6308 kb)
Genes (451): TRMT2A, FBXW8, SIL1, APIP, ARHGAP15, RIOK2, CNOT12, HEXB, ADNP, CUEDC2, ELP2, FLCN, PHLDB1, PCYOX1, SH3BGRL3, LRPAP1, MTR, NPC1, FYCO1, USP15, VRK1, SPTLC2, NUCB2, PLEKHM2, FAM120A, PGD, INPP5D, NEIL3, RNH1, HNRNPDL, CALU, SUN2, LAMP2, VPS37A, ADA2, BTN3A2, CNDP2, DDX56, MKI67, GAS7, CDCA8, LPIN1, ICAM1, CYBA, DCAF6, OS9, CCAR1, TPRG1L, TIGAR, PEX2, EPRS1, B4GALT1, APH1A, CHST11, UBASH3B, NUP50, TBCC, CCDC32, NFATC3, KANK2, SEC62, CSGALNACT2, MAP3K2, SENP6, GSE1, YRDC, SSH2, TNIK, ZDHHC23, ZBTB18, SMIM10L1, GAPVD1, GNB4, CAPN15, YKT6, ATE1, LARP4B, ZBTB34, ABL1, ERRFI1, PRRC2C, COL4A2, PON2, USP53, MRPL9, GLG1, PDIA6, TCF20, ACTR2, SLC1A5, NFIC, KHDC1, CSDE1, GFI1, RPS23, GLO1, SAE1, PAM, GAN, MAP2K5, HIVEP1, ZCRB1, DDA1, MTMR2, AP1G1, LITAF, MAGED2, MMS19, SLC5A6, YLPM1, COX7A2L, ZC3H4, CPQ, ST3GAL1, LAMC1, SPTY2D1, DSTN, NF2, SUCLG2, GOLGA3, AHCYL1, LCP1, SWAP70, MPZL1, MYH9, RBBP6, GOLT1B, MRPL10, DYNC1H1, EGR1, HSPA4, HS2ST1, TANGO2, FNDC3B, CTSC, ANXA6, PRDM2, VEGFA, BCL2L13, ADAR, GM2A, AFF1, UGDH, RER1, MTMR6, CLU, EFEMP2, THBS3, PCMTD2, PPARGC1A, STX8, RPS9, MTMR9, FCER2, WDR1, RPL14, RPS6KA2, STK16, CTC1, CST3, ETS1, CLN8, SP140L, RFNG, TTC3, PPP4R3A, OLFM2, FDFT1, APEX1, CTSD, REL, MYSM1, TNRC6B, MATR3, PRTN3, HSP90AA1, IMMT, GEMIN7, SMARCA2, TMEM123, NACA, AKAP11, CTSB, SLC20A1, CEP89, CST7, RXRB, ANGEL2, ZNF138, WDR11, BCAT1, TIMP2, TRAF3, SERPINE2, GRIPAP1, DDX17, ZC3H15, ZHX3, CDK18, MFGE8, TOMM20, MAFK, MORF4L2, PPT1, AAK1, HEBP1, DDX1, MLEC, STK26, MT2A, STAT1, IRF2BP2, HERC1, CCNB1, RRP12, CD44, AKR1A1, TCERG1, DMXL2, ECE1, ITGB1, CREB3L2, PGM2L1, PHGDH, OPA1, POMT1, COL23A1, KCNAB2, GGCX, SMYD4, PPIF, STAU1, MTX3, RAB31, ABCB6, SEC24D, ELOVL5, ABLIM1, UBA52, EIF2S2, RHOA, NUP98, PSMB10, GPNMB, ZFP36L2, TMEM144, CAPN2, CYBRD1, MYO9B, MRPS14, FAM217B, SUPT16H, DOCK2, DUSP3, MARCHF6, BZW2, ATF3, INO80D, FLI1, ODR4, FXYD5, ANKIB1, NRP2, AIF1, SAP18, ADD1, RAB44, ZHX2, TOP3A, NMT1, ZC3H7B, PGAP3, H3-3B, CD164, STAT6, GRB10, WWP2, KTN1, RPS14, ARHGAP17, EWSR1, USO1, PTBP3, DAB2, NADK, PDCD2, MAN2A2, HSPG2, TRAPPC6B, GLUL, GATAD2B, CD93, STOM, MFSD1, YWHAB, SRGN, CENPF, PIGN, TRPM7, RAB20, MIB1, SNU13, AFF4, MARCHF7, EMP3, IRF1, PEX16, C1orf52, MFAP3, SLC25A16, AHNAK, INPP5A, ANKRD10, ZFR, TCP11L1, ATP2A3, CBX7, PREX1, NUCKS1, TOMM22, ATP5PO, GNAS, MEF2A, DHRS3, SCAF11, SOD2, ZNF451, CD46, TPM1, PTPRE, ATP7B, MRPL43, KANSL2, NFATC2, HSPA1L, KCTD3, ERI1, PSMB4, SH3PXD2A, SCPEP1, B4GALT5, DOCK6, MACF1, PIGT, TMEM263, PMM2, TTPAL, ZNF557, ZBED4, CDV3, KDELR3, IFITM2, SMAD7, FHIP2A, MYC, IFRD1, ZBTB4, COX6C, NUP58, DST, SH3KBP1, PIEZO1, CBX5, MESD, SPSB1, ARF3, RNMT, NAXE, UBL3, SLC35F1, FDPS, GTPBP10, TAB3, P3H1, HSP90AB1, RSL24D1, ALCAM, RECQL, TMC8, PLOD1, TNFRSF1B, YES1, NFKBIA, PPA2, FLNB, QTGAL, SIRPA, TTLL1, UBA6, EIF4G3, JAK1, SLC39A8, RPL13A, TTF2, CGRRF1, QSOX2, MBP, CUL4A, TBL1XR1, FRYL, DBI, CTSG, RIMOC1, FBXO42, PPFIA3, FOS, HLA-B, FBXO34, LCP2, GNS, ETF1, KCTD13, ABR, EEF1D, EXOC1, SIMC1, ACAT2, CAPG, MPHOSPH10, CPVL, CYP51A1, PSMC5, DDHD1, AGO2, LYST, WNK1, FOXO3, SEMA4D, TRAPPC11, NAMPT, NSUN2, ELMO2, SRGAP2, RO60, MCM5, RETREG2, CAMKK2, NSUN4, EXOC3, PITPNB, USP19, RNF213, TIA1, GTF2B, VKORC1, MEF2D, MLLT1, RBM25, COX10, RNF220, SLC2A5

Column: 12864_2017_4359_MOESM4_ESM.xlsx-C_511_uuique_gene_symbols-C_511_unique_significant_gene_sybmols
Caption: 599 are potentially involved in the mRNA transfer from adipocyte to macrophage (Additional file **4**)  Details of mRNA transfer analysis from adipocyte to macrophage. (XLSX 6308 kb)
Genes (480): TAB3, MARCHF6, GSE1, TOMM22, TIGAR, THBS3, RER1, RIOK2, TPM1, CD44, PIEZO1, CST3, ADAM15, MKI67, EIF4G3, OLFM2, COL4A2, ELOVL5, CTSD, MIB1, CTSB, FBXO34, GNAS, NFIC, EXOC3, CCAR1, CD93, MPHOSPH10, SOD2, CEP89, MEF2A, ANKRD10, CHKB, FCER2, SNU13, ATE1, PPP4R3A, YRDC, NACA, EGR1, MACF1, YES1, CBX5, IMMT, TMEM144, CUL4A, RPS10-NUDT3, EMP3, KANSL2, MFGE8, JAK1, ARHGAP17, SPSB1, TRMT2A, ARHGAP15, SAE1, ACAT2, PTPRE, CREB3L2, IGSF6, RPS23, SH3PXD2A, BCL2L13, HSPG2, STOM, GOLT1B, MORF4L2, SSH2, CTSC, CUEDC2, HLA-B, DDX56, AHCYL1, PON2, PLOD1, MRPL10, NFATC3, RO60, UBL3, APIP, MTX3, TMC8, ZBTB4, CLU, MPZL1, PSMC5, MARCHF7, ATP5PO, COX6C, FLNB, CCDC32, FBXO42, PPT1, PPIF, ABR, TBL1XR1, NSUN2, MYSM1, CHST11, STAT6, PGD, SMYD4, TTC3, MFAP3, APEX1, TRAF3, CCNB1, RAB31, MAFK, FOXO3, MYH9, KCNQ1, GLO1, B4GALT5, RPL13A, LITAF, NPC1, IFRD1, CBX7, TCERG1, BCAT1, FBXW8, ZFR, CYP51A1, STK16, MFSD1, RPS6KA2, SRGAP2, PEX16, MRPL43, ZNF451, NAMPT, SRGN, C1orf52, RHOA, AGO2, ITGB1, DYNC1H1, LCP2, ECE1, ETF1, SENP6, GNS, SEC24D, MT2A, RNF213, SH3KBP1, COX7A2L, GLG1, ATP2A3, TIA1, RRP12, NADK, ANGEL2, ETS1, KTN1, NSUN4, PRDM2, SWAP70, GPNMB, TMEM263, FDPS, CPVL, EFEMP2, BTN3A2, NFKBIA, STAU1, SLC25A16, RPS9, COX10, ALCAM, FLCN, TPRG1L, CDV3, CYBA, SIL1, TNRC6B, MMS19, INPP5D, KDELR3, NUP98, GGCX, STX16, HSPA1L, MLLT1, SCAF11, PITPNB, PEDS1, WDR6, HSP90AA1, CAMKK2, COL23A1, POMT1, CNOT12, MAP3K2, DHRS3, GM2A, ELP2, AKR1A1, AP1G1, ADD1, PELO, HIVEP1, RPL14, ICAM1, MYC, GNB4, HEBP1, MAN2A2, MATR3, TMC3, DALRD3, FOS, SP140L, VKORC1, UBA6, SEMA4D, SIMC1, GTPBP10, SIRPA, OS9, TOP3A, ZHX3, LCP1, USP19, CYBRD1, HEXB, ADAR, DST, GAS7, DUSP3, AFF4, DAB2, SLC35F1, CDCA8, RNF220, RBM25, FYCO1, SEC62, BZW2, SMAD7, CST7, ACTR2, SUN2, ZBTB18, ST3GAL1, VEGFA, YLPM1, RBBP6, RFNG, CLN8, EPRS1, EIF2S2, KANK2, FNDC3B, HERC1, RNH1, MAP2K5, HS2ST1, FXYD5, RIMOC1, WDR1, FDFT1, UBA52, TTF2, TANGO2, MEF2D, EEF1D, YKT6, NUCB2, OAZ3, MAGED2, TRPM7, PDCD2, AHNAK, MTMR3, DBI, ELMO2, DDX17, RGL4, PIGN, PDIA6, NMT1, HSP90AB1, MRPS14, USP53, IRF2BP2, ZBED4, CGRRF1, STAT1, SHBG, DDX1, P3H1, MESD, PSMB4, PEDS1-UBE2V1, CALU, LARP4B, CTSG, EXOC1, PTBP3, NUDT3, AIF1, FAM217B, STK26, CNDP2, TAP1, SLC2A5, PIGT, INPP5A, TIMP2, CD46, ABL1, NRP2, QSOX2, USP15, GRB10, SLC20A1, SCPEP1, GAN, MBP, DCAF6, KCTD3, KCTD13, CSGALNACT2, TNFRSF1B, PREX1, FRYL, ZC3H4, EFCAB14, DDHD1, ANKIB1, PAM, MLEC, DOCK6, HSPA4, RECQL, TSNAX, CAPN15, AAK1, DDA1, RNMT, ADNP, ZCRB1, ATF3, SAP18, MTR, ANXA6, EIF3L, SLC39A8, PPFIA3, PEX2, MTMR2, FLI1, PCYOX1, GRIPAP1, LEPROT, ZNF138, ZC3H15, CD164, LAMC1, USO1, BACC1, IFITM2, PLEKHM2, PSMB10, SMARCA2, TTLL1, CSDE1, ZBTB34, RXRB, TRAPPC6B, ITGA1, CPQ, NAXE, SPTY2D1, VRK1, CAPN2, ZDHHC23, ABCB6, GFI1, SUCLG2, SERPINE2, GATAD2B, MCM5, KHDC1, RETREG2, RSL24D1, SAT2, EWSR1, TOMM20, B4GALT1, SUPT16H, CENPF, WDR11, RAB44, APH1A, ERI1, ZNF557, SLC1A5, DMXL2, NEIL3, PGAP3, LANCL1, LRPAP1, TCF20, PCMTD2, LEPR, KCNAB2, TTPAL, PRTN3, LPIN1, FHIP2A, AFF1, NUP58, UGDH, LYST, PHLDB1, H3-3B, NFATC2, IRF1, SMIM10L1, MRPL9, SLC5A6, PMM2, PHGDH, ATP7B, FAM120A, NF2, SPTLC2, ERRFI1, AKAP11, UBASH3B, PPA2, TNIK, ABLIM1, VPS37A, GTF2B, TCP11L1, LGALS1, ODR4, ZHX2, DOCK2, REL, WWP2, PPARGC1A, DSTN, MTMR6, TMEM123, NUCKS1, PRRC2C, RPS14, GLUL, CTC1, GAPVD1, RAB20, ADA2, TBCC, PGM2L1, HNRNPDL, METTL9, INO80D, SH3BGRL3, QTGAL, MTMR9, CDK18, GEMIN7, STX8, WNK1, ZFP36L2, ARF3, LAMP2, MYO9B, NUP50, OPA1, TRAPPC11, ZC3H7B, YWHAB, CAPG, GOLGA3

Column: 12864_2017_4359_MOESM3_ESM.xlsx-A_321_significant_Loci-Unnamed_1
Caption: Bayesian factor larger than or equal to 20 in at least one sample (i.e., ADcoN1-N**3**)  Details of mRNA transfer analysis from macrophage to adipocyte. (XLSX 1903 kb)
Genes (228): SUN1, TNC, TSPO, SPATA18, DNM1L, CMTM6, SERPINB6, SLC7A6, NAV2, SAXO6, KATNA1, ARFIP1, COA7, RPL27A, OXA1L, LRRFIP1, ARHGAP24, PSMD8, FBH1, SERPINE2, SECISBP2L, PTBP3, COL6A1, KANSL1, ADAR, RRP1B, GALC, TRMT2A, ERLIN1, CCT2, MESD, TTC14, WRN, POLR2B, GSTO1, COL1A2, LAMC1, ECH1, PBXIP1, LAMA4, YARS1, HEG1, EPRS1, MTMR3, TTYH3, TNFRSF1A, FTH1, PPP1R15A, COL4A2, CD59, CSDE1, LAMA2, ASXL1, GRN, MFGE8, ARFGAP3, CALU, SCCPDH, COL6A3, CTSD, ACTN4, CD164, MGST3, NIN, SERPINH1, TBC1D16, ALPK1, ANTXR1, BRWD1, STK17A, AAGAB, TAPT1, PFKM, USP22, GOLGA4, C5orf46, TTC3, CCDC93, NF1, PEAK1, FBLN2, CCNT1, C7, LETMD1, HSD17B4, PPT1, PDK4, PPP1CB, LGALS3, COL1A1, FTO, QRICH1, KDM7A, USP48, TMF1, MYSM1, MME, COL4A1, CRIM1, MRPL10, CERK, NME4, DDX42, TAF4B, MTMR2, IL4R, CRISPLD2, VIRMA, SLC1A1, LOXL2, DSTN, ABI3BP, IQGAP1, EDEM1, CA12, ADD1, PDLIM1, COL6A2, TNS1, DNAJB1, B4GALT1, PPP3CA, ICAM1, ANKLE2, RNF215, HPS1, ADAMTS2, SOD3, VIT, DMXL2, GNG12, RPLP2, CTSB, POLDIP3, CTSZ, TMA16, FAM76B, CCDC136, DIS3, GLUL, INSR, GSTP1, BCLAF1, EIF2A, VCAN, PRRX1, P3H3, RPN1, KRIT1, MRPL35, ALPK2, ZFP36L2, CTTN, VPS13A, KCNE3, PRUNE2, SLC27A1, RPA1, PDCD6IP, SMC4, ZC3H12C, ZNF83, MAPK12, RSPO3, MEIS1, PRRC2A, VIM, IRF2BP2, TMEM43, BSDC1, RCBTB1, NACC2, ABLIM3, BMS1, ASS1, THBS2, PXDN, LPCAT1, PSMG1, ITGB1, FAM177A1, MUS81, LSS, QTGAL, PAPPA, GNL3, KDELR3, IBTK, NSMAF, PIGG, GLT8D1, MORF4L2, CCL5, PIEZO1, FDFT1, VAMP3, RNF26, LRP11, CUL4A, BCAT1, CREBZF, TRAPPC12, CCBE1, CNST, CDKN2A, PTGFRN, ADPGK, HSP90B1, MAP3K5, LMAN1, CYP51A1, LAPTM4A, TNKS, ZDHHC7, PLOD1, HLA-A, MMP2, HLA-B, IRAG1, CCAR2, TXNRD1, COG4, UBE2L6, TRIM22, LMF1, NPC1, MAVS, SMYD3

Column: 12864_2017_4359_MOESM3_ESM.xlsx-C_268_unique_gene_symbols-C_268_unique_significant_gene_sybmols
Caption: Bayesian factor larger than or equal to 20 in at least one sample (i.e., ADcoN1-N**3**)  Details of mRNA transfer analysis from macrophage to adipocyte. (XLSX 1903 kb)
Genes (255): RPLP2, IRF2BP2, MAPK12, CCDC136, IBTK, DDX42, PRRX1, CRIM1, TTYH3, VIT, CDKN2A, CTSZ, SERPINH1, CCDC93, VCAN, PTBP3, IRAG1, CCAR2, VIM, HPS1, SAXO6, ECM2, PPP1CB, VIRMA, FDFT1, MYSM1, NME4, LAMA2, PDLIM1, C7, CCNT1, POLR2B, HSD17B4, TNC, QTGAL, GOLGA4, TNS1, CRISPLD2, TTC3, ZFP36L2, RCBTB1, MFGE8, NSMAF, COL1A2, ITGB1, ASB14, SLC7A6, ATG16L1, STK17A, SLC1A1, SEC14L1, OXA1L, PPP3CA, USP22, PRUNE2, ERLIN1, LRRFIP1, DMXL2, KDELR3, LGALS3, PXDN, EIF2A, UBE2L6, MICOS10, HLA-A, ABI3BP, ARHGAP24, CD164, VASN, TMF1, FCHSD1, TSPO, TTC14, VPS13A, RSPO3, PLOD1, VAMP3, TXNDC5, TBC1D16, KDM7A, TXNRD1, IL4R, TAX1BP3, INSR, ABLIM3, PRRC2A, SOD3, PPT1, ASS1, BCLAF1, GNL3, CSDE1, GNG12, PDCD6IP, NIN, IQGAP1, ZC3H12C, SERPINE2, DHX32, DNAJB1, PAPPA, ANKLE2, MUS81, PSMD8, KANSL1, SUN1, LPCAT1, PIGF, ADAR, ZNF83, LAMA4, TNKS, CREBZF, NACC2, RPN1, DNM1L, TMEM43, SPATA18, ICAM1, TMA16, NF1, AAGAB, GALC, CERK, ARFGAP3, TAF4B, CNST, GRN, MORF4L2, ANTXR1, ADD1, MGST3, PEAK1, COL4A1, LSS, QRICH1, CD59, CTTN, MICOS10-NBL1, TRIM22, TRAPPC12, C5orf46, B4GALT1, CORO7, AFAP1, MEDAG, SMC4, CTSB, HSP90B1, RNF215, CCBE1, RRP1B, SCCPDH, ECH1, PRKAR1A, BSDC1, COL6A2, MRPL10, CUL4A, WIPI1, LRP11, ADAMTS2, MMP2, ALPK1, COL1A1, ALPK2, GSTP1, COL4A2, CCL5, GLUL, YARS1, SERPINB6, THBS2, HEG1, RNF103-CHMP3, P3H3, FAM76B, PIEZO1, PFKM, KRIT1, KATNA1, ZDHHC7, CALU, DSTN, CHMP3, FAM177A1, USP48, FBH1, LMF1, CMTM6, BMS1, PIGG, MESD, NPC1, COL6A1, CTSD, LETMD1, ACTN4, LMAN1, LAMC1, SMYD3, CTNND1, SLC27A1, TRMT2A, LAPTM4A, TNFRSF1A, CYP51A1, RELL2, RPA1, KCNE3, CENPP, ADPGK, EPRS1, POLDIP3, WRN, CA12, MRPL35, CCT2, ARFIP1, MEIS1, COL6A3, ASXL1, BCAT1, MTMR3, RPL27A, DIS3, COG4, LOXL2, MAVS, APPL1, MAP3K5, PSMG1, FBLN2, SECISBP2L, HLA-B, TAPT1, COA7, PTGFRN, NAV2, BRWD1, BCCIP, COL5A1, FTO, GLT8D1, PBXIP1, PDK4, RHOQ, RNF26, GSTO1, MTMR2, CORO7-PAM16, EDEM1, MME, FTH1, PPP1R15A

Column: 12864_2017_Article_4359.nxml--Unnamed_1
Caption: potentially involved in the mRNA transfer from adipocyte to macrophage (Additional file 4: Dataset S**3**)  Top loci identified as transferred from adipocyte to macrophageCountPIEZO1RMRPLAMC1FCER2SENP6SPTLC2SOD2SLC39A8DSTNZHX3UBL3FOSUSP53NFATC3FRYLAHNAKITGB1
Genes (8): CCDC93, NPC1, ZC3H12C, COL6A3, ICAM1, PAPPA, PSMG1, CTSZ

Column: 12864_2017_Article_4359.nxml--Gene
Genes (16): PIEZO1, ZHX3, SOD2, FOS, SENP6, FRYL, USP53, ITGB1, UBL3, NFATC3, SPTLC2, SLC39A8, LAMC1, DSTN, AHNAK, FCER2

Column: 12864_2017_4359_MOESM5_ESM.xlsx-ADalone_VS_ADco-Unnamed_1
Caption: commonly used methods DESeq and EdgeR [23, 42] and summarized the results in Table **5**  Differential genes between adipocyte cultured alone and co-cultured with macrophage and between macrophage alone and co-cultured with adipocyte. (XLSX 96 kb)
Genes (482): GTF2H1, NOX4, ZFPM2, INKA2, IDH1, IRF4, DOCK9, ZNF302, TMEM268, LMO3, CYP27B1, SERPINB8, AGAP2, IARS1, APOL6, MTURN, TOP2A, SAP30L, S100A4, IL32, FOXRED2, SLC15A2, ZNF37A, JAK3, SLC10A1, FGF7, HEATR3, TP53I3, SFT2D2, MCEE, DIS3L, GREM1, DUSP4, ACVR2A, CCN5, NR1D1, GPD1L, TFDP1, GALNT15, BET1L, CD248, PCDHAC2, NCOA5, STAB1, VMA21, S100A10, ISM1, EREG, SEPTIN11, SLC46A3, TAFA2, EIF4A1, ELAC1, KCNMA1, ACTR10, KLHDC7B, ADM2, CDK15, FLRT2, TNFRSF19, FIBIN, N4BP2, FGF14, SLC7A11, ST6GALNAC2, CDH23, MEST, RGCC, DCLK1, RMDN2, PFKFB4, CCR7, ATPSCKMT, ZNF33B, INSIG1, ZNF594, EIF2B2, FERRY3, SFRP4, COL14A1, FNBP4, RIMS3, RGS16, CHAC1, TM4SF1, FABP2, OSBP, SLC22A3, UCHL1, EPC2, RPS6KL1, ZNF326, PCK2, JARID2, LYRM7, TENM2, PSMD14, GLI1, RABEP1, LAYN, MMP16, SLC6A9, DHX58, BMPER, ZNRF1, XAF1, IFT70A, SLC7A5, TMEM178A, LRRN2, HNRNPM, LDHC, TIGAR, MRO, DONSON, ERICH2, CPM, STAG1, HOXA5, CCDC171, LONRF3, DTD2, CLMB, TRIB3, HYPK, NRXN2, LANCL2, GPER1, TWIST1, CRIM1, NOTCH4, RASGRP2, CFAP45, PRICKLE2, CEP78, NPC1, PSME3, IFITM1, SLC2A5, TTC23L, GPAM, HMOX1, ALDH1L2, DOCK11, CPA4, RTL9, KLHL4, ID1, CPZ, SAMD9, MYH15, PTPN6, ABHD12B, ERG, ADGRF4, CIITA, USP2, SCN9A, SLC25A13, ANGPTL1, ANO3, NEK11, HSD17B6, BORCS7, ZNF841, CCN4, GLUL, CIMAP1A, TMEM119, ADM, C9, GATD1, DTX4, SEMA4A, SYNC, DACT1, EME1, FAM174B, CEMIP, FER, ARHGAP31, ARSK, GPR61, PPP1R3C, TOMM5, HINT2, ADCY10, MCUR1, ADAMTS1, LYRM2, DNHD1, CTPS1, RASSF2, ZFP36L1, STK38, PXK, DMAC2L, GPR150, SEMA3D, FLG, ARMC6, SLC35B4, DENND3, GBP2, PIWIL2, SPC24, C2, RRP15, SYNGR2, TTLL4, SLFN5, PSAT1, CYP1B1, C1orf216, PDZD2, PRMT6, NOL6, RUSF1, C2orf69, TCF4, PIF1, RNF144B, LATS2, ATP8B4, NEXN, COBLL1, SLC1A4, BCAT1, AHI1, SLC17A9, TYR, ANXA1, MFAP4, NFIA, IL23A, BCL6, THBS1, EFHD1, THEM4, TSPYL4, SAMD15, SYNE2, WARS1, AGER, NUP210L, ADH1B, ZFP3, GNL2, ABCA13, BIRC3, NIPSNAP3A, RGS2, NEURL1B, ASNS, EAF2, CHI3L1, ZNF780B, SGPL1, PCSK9, PRR15, KCNK1, EVA1A, BDNF, SMPDL3A, UNC5B, NCEH1, SCN7A, GDAP1, GPR173, KIAA1549, MFSD1, TUBA1A, EDA2R, SYBU, SLC22A17, CYP4V2, DCBLD1, ENC1, SRP54, TUBA4A, MTO1, HSPA2, ME2, PITX2, AKR1C2, CAVIN3, ACAN, DHX9, MAP3K5, KIF26B, ZNF704, OMD, GPBAR1, TCTA, CD82, CXorf38, AFF3, BMP6, NOAZFP, FAM167A, SCN2A, TJP2, TRIM72, PNMA2, SAXO4, SAMD9L, NREP, DHFR, TFPI2, INMT, RAB44, GOT1, MAMDC2, PCGF6, SNX30, CA14, IFT74, AOC2, SLC46A1, FBXO9, EIF4A2, INTS10, ATF5, THSD4, ANXA2, NPTX1, TMEM267, ZNF550, ITGA10, TEX261, GSDMB, AKR1C1, HMGB3, NPR3, PHGDH, TRPM5, TUT1, TCEA1, TRIB2, SGCA, FGF2, BUB1, ROR1, PAPPA, CYP27A1, MEGF11, TP53, TGFB2, MTHFD2, VEGFD, CPT1A, MLPH, NAV1, EXOSC6, RCBTB2, GSTO2, SYNE1, NR1I3, LSMEM1, CTTNBP2, WASHC5, BRCC3, BEX1, KANK4, PDLIM1, ANXA8L1, INTS7, RBBP9, GRAMD2B, NBPF19, MFAP3L, ASIC4, CCDC181, BORA, ICAM5, ASPA, PRC1, GAS7, ALOX5AP, MAP1B, PCDH9, RAB9B, AMPH, HLA-DOA, CPAP, ZNF641, PBRM1, EVI2B, SPTY2D1, DIRAS2, MIMS2, ALDH1B1, KCTD15, CTH, KRCC1, CMTR2, MAP2K6, SAA1, TMEM208, RAMP1, CALM1, ZNF804A, BCL2A1, SGCD, SGCG, ALPK2, DAPK1, SLC9A5, CYP20A1, CATSPERG, CSMD2, MYO15A, CNTN2, CITED2, CD36, ABCA1, RASL11A, SMIM43, B4GALT3, EIF5, BCKDHB, LDLRAD4, ARL10, ELL2, NBPF1, ZNF518B, SNX32, CLSTN2, HSD17B10, MFSD2A, VANGL1, MOB3C, XPOT, RHOU, MICU2, RHOBTB2, ITGB3, SNRPA1, TTC21A, NFKB2, WIPF3, NEK4, SAA2, CFAP69, TAS1R1, ANK2, ICAM1, CLDN19, MAPK4, SLC6A6, TCF21, CYP26B1, DENR, LEPR, PTER, ARHGAP26, TXNIP, TRIM14, GOPC, CMKLR2, PRMT2, SERINC5, CCN1, CEBPG, CCL28, ACTBL2, OXTR, ING1, ADAM12, TRAK2, SERAC1, NIBAN1, NUAK2, YWHAB, ZFTA, NRG1, MTFR2, CD34, CDK11A, ZNF512B, KIT, BMAL2

Column: 12864_2017_4359_MOESM5_ESM.xlsx-MOalone_VS_MOco-Unnamed_1
Genes (130): S100A4, TMEM163, PIK3IP1, SUCNR1, ZFAND5, LOC102723475, ANXA1, SLIT3, QPCTL, FLT3, SELL, KLF9, BTG1, TREM1, KLF6, C3AR1, ACSL1, C3, FOSL2, ABHD17C, PRKACB, LDLRAD4, NRXN3, IGLL1, ARID5B, TGM5, TBC1D2, SORCS2, ITGAM, SLC26A9, MBOAT7, RFX8, SLC2A3, GDA, C5AR1, PTPN14, MBNL2, IL31RA, MOB3B, LTBP1, MS4A4A, CERKL, SYTL3, SRGN, NFE2, ABLIM1, TDRD9, SAMSN1, PTAFR, IL16, IRF8, IRAG2, LAX1, DAAM2, BLM, MFSD2A, KYNU, SLC26A11, CD163, SPRY1, CXCR4, NEU4, CD74, HLA-DRB1, TRAF3, FZD4, PLAUR, CLEC1B, C3orf80, ERMN, CYTIP, TNFAIP3, DGKD, HOXA11, MFGE8, HLA-DRA, PLSCR1, TECPR2, SEL1L3, DYNC2H1, CIITA, FAM117A, FBN1, PRTG, BCL3, GK, TSC22D3, RAB20, ADGRF3, SMAP2, P2RY2, TRIB1, CD38, JAK3, SHROOM2, KCNE1, SIGLEC1, CREB5, DOCK4, FNDC3A, BNC2, HBEGF, PRDM1, FURIN, FCAR, PER1, THEMIS2, CABLES1, FKBP5, SOCS3, NR4A1, CCNA1, ANKRD9, WDR49, ELL2, LPCAT1, SLAMF1, RELB, JUN, HEG1, EMILIN2, FAM124A, SLA, PDE4B, RBM47, ADRB2, CACNB4, IL1B, TDO2, F13A1
